Paper: PMC8409097
Gene lists read by software from the paper's tables and supplementary files (Rummagene). Names were converted to human gene symbols, whatever the organism studied; row order is not kept.

Column: TID-19-69.nxml--Unnamed_0
Caption: and the DD cycle threshold method was used to determine the relevant expression level. **Table 1**  Primer sequences of the genes investigated in RT-PCR analysisΒ-ActinTNF-aIL-10IL-6CD206Ym1Fizz1ARG1iNOS
Genes (5): ARG1, IL10, IL6, MRC1, TNF
